Paper: PMC9304259
Gene lists read by software from the paper's tables and supplementary files (Rummagene). Names were converted to human gene symbols, whatever the organism studied; row order is not kept.

Column: FEBS-289-3115.nxml--Gene_names
Caption: The label‐free quantitative proteomic data show enrichment of a subset of autophagy‐related proteins (Table **1**)  Enrichment of autophagy‐related proteins in autophagosome IPs following Z‐VAD‐fmk or NGLY1 KD. Tabulated autophagy‐related proteins shown with number of unique peptides identified, percentage sequence coverage, andromeda score and MS/MS count. Only protein hits with ≥ 2 tryptic peptides/protein are displayed. Significant enrichment: ‘++’ significantly enriched in both autophagosome IPs; ‘+’ significantly enriched in one autophagosome IP (either following Z‐VAD‐fmk treatment or NGLY1 KD); ‘ ’ no significant enrichment in either autophagosome IPATG3ATG7FYCO1HDAC6MAP1AMAP1BSQSTM1RAB1BMAP1LC3BATG4BNBR1HDAC10RAB7AUBQLN2SH3GLB1LAMP1MTDHRAB1AMAP1SPARK7GABARAPL2VAMP8
Genes (22): ATG3, ATG4B, ATG7, FYCO1, GABARAPL2, HDAC10, HDAC6, LAMP1, MAP1A, MAP1B, MAP1LC3B, MAP1S, MTDH, NBR1, PARK7, RAB1A, RAB1B, RAB7A, SH3GLB1, SQSTM1, UBQLN2, VAMP8
